Gene lists read by software from the paper's tables and supplementary files (Rummagene). Names were converted to human gene symbols, whatever the organism studied; row order is not kept.

Genes (726): ABCB4 ABCG1 ABHD2 ACAD10 ACAD11 ACADM ACAP1 ACAP2 ACSL1 ACSL3 ACSL5 ACTMAP ADAR ADARB1 ADCY3 ADPRM AEN AFF3 AGTPBP1 AHCYL2 AIFM2 AK2 AK9 AKAP6 ALDH3A2 ALG8 ALKBH4 AMD1 ANAPC16 ANKRD11 ANKRD46 AP3M2 APOBEC3A APOBEC3D AQP3 AQR AREG ARF3 ARHGAP26 ARHGAP27 ARHGAP5 ARHGAP9 ARHGEF18 ARHGEF2 ARHGEF3 ARID3A ARID5A ARL10 ARL4C ARL6IP5 ARRDC2 ARSG ATG4A ATMIN ATP10D ATP1A1 ATP2B4 ATP2C1 ATP6V1E1 ATP8B1 AZI2 B3GALT1 B4GALT5 BACH2 BAG4 BAZ1A BBIP1 BCAT2 BCKDHB BEX4 BIRC2 BLMH BLNK BMP2K BRCA1 BRD10 BRIP1 BST2 BTBD2 BTBD7 BTLA BTN3A2 BTN3A3 C10orf143 C1orf162 C2orf68 C4orf33 CAD CALCOCO2 CARD16 CARD8 CARMIL1 CASP1 CASP8AP2 CCDC12 CCDC198 CCDC43 CCDC57 CCM2 CCND3 CCNT1 CCSER1 CD24 CD38 CD53 CD69 CD72 CDC27 CDCA7L CDK12 CDK17 CDK6 CDKN1A CDR2 CENPP CEP120 CEPT1 CERS5 CFAP221 CHD6 CHI3L2 CHMP4A CHMP5 CHST15 CIB1 CKS1B CLDN11 CLIP1 CLMN CMPK2 CMTR1 CMTR2 COPS3 COQ8B COX10 COX11 COX15 CPEB4 CPNE3 CPNE5 CPT1B CR2 CRIM1 CSNK1A1 CSTF3 CTNNA3 CTPS1 CXXC1 CYB561D1 CYB5A CYP2R1 CYSLTR1 DCAF17 DCLRE1C DDX1 DDX60 DENND2D DHX38 DHX58 DKC1 DMAC1 DMAC2L DNAH8 DNAI4 DNAJC1 DNAJC19 DNMBP DNMT1 DOCK8 DOCK9 DOT1L DPP8 DRC9 DUSP16 DVL3 DYRK2 EAF2 ECD ECH1 ECSIT EEF1B2 EEF1E1 EEF2K EFL1 EGR1 EHBP1 EIF2AK2 EIF4ENIF1 ELK3 EMILIN2 ENDOD1 ENDOV ENOSF1 ENPP1 EOLA2 EPSTI1 ERAL1 ERBB2 ERCC6 ERP29 ETFBKMT EXOC5 EZH1 EZR F13A1 FAABTP FAM156B FAM177B FAM222B FBLN2 FBXO25 FBXO3 FBXO33 FBXO42 FBXW7 FCER2 FCGBP FCRL1 FCRL2 FCRL3 FCRLA FGD3 FGFR1 FKBP15 FKBP5 FLI1 FMNL1 FMNL3 FOXN3 FOXRED1 FTH1 FTSJ3 FYTTD1 GAB2 GAPT GBP1 GCNA GCSAM GDAP2 GEN1 GLDC GNA12 GNG2 GOLGA4 GORASP1 GPATCH4 GTF2H1 H1-2 H2AZ1 HACD4 HDAC4 HECTD4 HEMK1 HERC6 HIF1AN HLA-DOA HLA-DOB HS3ST1 HSD17B4 HSH2D HSPG2 ICAM2 IFI27 IFI35 IFI44 IFI44L IFI6 IFIT1 IFIT3 IFITM1 IFITM2 IFT122 IFT172 IFT38 IGF1 IGHMBP2 IL2RA IL2RG IL4R IL6 IL6ST ILK INO80 INSR INTS1 INTS3 INTS8 INTS9 IRAK3 IRF1 IRF4 IRF7 IRF9 ISG15 ITGA4 ITPR1 ITSN2 IVNS1ABP JADE3 JPT2 KAT14 KAT2A KATNBL1 KCNAB2 KCNQ5 KDM4C KIAA0040 KLF13 KLHL28 KLHL5 KMO KPNA1 KXD1 LAIR1 LAP3 LARP4B LARS1 LETMD1 LGALS9 LIG3 LLGL2 LNPEP LPCAT1 LRIF1 LRIG1 LRRC14 LTK LY6E LYRM4 MACC1 MADD MAN2B1 MARCHF1 MARF1 MAST3 MEAK7 METTL16 METTL8 MFSD8 MGAT4A MKLN1 MLLT10 MMS19 MNDA MOB3B MOB4 MOCS2 MOV10 MRPL19 MRPL22 MRPL28 MRPS18B MRPS18C MRPS23 MT-CO3 MTG1 MTSS1 MTX2 MX1 MX2 MYEF2 MYO7B MYOZ3 MYSM1 MZF1 N4BP1 NADK NBPF14 NBPF9 NDC1 NDRG3 NDUFAF5 NDUFAF7 NEDD4L NEDD8 NEDD9 NEIL1 NEIL2 NFKB1 NFS1 NIBAN3 NICN1 NINJ1 NKAPD1 NMI NOP53 NR2C2 NRBP1 NRIP1 NSD1 NSL1 NSMCE1 NT5C3A NUCKS1 NUP50 NUP93 NXF1 OAS1 OAS2 OAS3 OASL OCIAD1 OR10A2 ORMDL1 OSBPL8 OSGEP OTUD5 PAK1 PALS2 PARN PARP10 PARP9 PAWR PCDH9 PCNA PCNT PCSK5 PDAP1 PDP2 PDZD8 PELP1 PER2 PGAP2 PGGHG PHACTR2 PHAF1 PHF20 PHLDB2 PIK3AP1 PIK3R4 PIP4K2B PITPNM1 PLAAT4 PLEKHA2 PLEKHG1 PLEKHG2 PLPP5 PLSCR1 PLXNA1 PLXNC1 PML PNO1 PNPO POGZ POLD1 POLD2 POLD4 POLG POLH POLK POLR3B PPEF2 PPID PPM1K PPP1R11 PPP1R12B PRKACB PRKD2 PRKRIP1 PRMT2IP PRMT3 PRPF39 PRR14 PSMB9 PSME2 PTPN4 PTPN6 PTPRA PTPRE PURA QSOX1 QTMAN R3HDM1 R3HDM4 RAB24 RABGAP1 RABL2A RABL2B RAC2 RAD18 RAD51 RALA RALGPS2 RANBP2 RARS1 RASGRP3 RBBP4 RBM12 RBM15 RBM28 RBM3 RBM7 RCBTB1 RDX REL RERE RFC1 RFFL RGS10 RHOB RIPOR3 RNF2 RNF213 RNF214 RNF227 RNPEPL1 RPL13 RPL22 RPL22L1 RPL23 RPL27 RPL37 RPL4 RPL9 RPLP2 RPS14 RPS2 RPS21 RPS27A RPS28 RPS29 RPS3A RPS8 RRAGC RREB1 RRM2 RSAD2 RTN3 RUNX1 RYBP S100A10 S1PR2 SACK1G SAFB2 SAMD9 SAMD9L SC5D SCIMP SCIN SDF2 SEC14L1 SEC23IP SELENOI SELL SERGEF SESN1 SESN3 SETD1A SETDB1 SF1 SFI1 SGMS1 SHFL SHISA5 SIDT1 SIGMAR1 SKIL SLC24A1 SLC25A5 SLC2A5 SLC35A5 SLC44A2 SLC46A3 SLC66A3 SLC67A2 SLC6A16 SLC6A6 SLC9A9 SLFN5 SMAD4 SMAD7 SMAGP SMARCA2 SMC1A SMC2 SMG7 SMN1 SMN2 SMYD5 SNRPN SNX9 SOCS7 SOS2 SP110 SPC25 SPECC1L SPOCK2 SPTLC2 SQSTM1 SRSF4 STAP1 STARD5 STARD9 STAT1 STAT2 STIM1 STIMATE STYXL1 SYNE2 SYNRG TAB2 TAF1D TAOK1 TAP1 TBC1D1 TBCE TCL1A TES TET2 TFDP1 TIMM13 TLR1 TLR7 TM9SF1 TMA7 TMBIM1 TMCC1 TMEM131L TMEM134 TMEM154 TMEM18 TMEM39B TMEM94 TMLHE TNRC6A TNRC6B TOMM34 TOR3A TP53BP2 TP53INP2 TPCN1 TPT1 TRABD TRAFD1 TRAM2 TREML2 TREX1 TRIM22 TRIM25 TRIM34 TRIM38 TRIOBP TRMT11 TRMT2A TSHR TSPAN13 TSPAN31 TTC19 TTC28 TUBA1A TXNIP TXNL4A U2SURP UBA3 UBE2H UBE2J1 UBE2L6 UBR4 UBXN7 ULBP3 ULK4 UMPS USE1 USP18 USP24 USP37 USP6NL UTP18 UTRN UVRAG VIM VOPP1 VPREB3 VPS11 VPS50 WDR46 WWC3 XAF1 YBX3 YTHDC1 ZBP1 ZBTB16 ZC3H13 ZDHHC18 ZDHHC3 ZFAND2B ZFP91 ZFX ZGRF1 ZKSCAN8 ZMYM6 ZNF10 ZNF106 ZNF136 ZNF160 ZNF18 ZNF207 ZNF250 ZNF28 ZNF317 ZNF318 ZNF335 ZNF346 ZNF350 ZNF382 ZNF384 ZNF407 ZNF41 ZNF543 ZNF559 ZNF585A ZNF606 ZNF620 ZNF621 ZNF662 ZNF678 ZNF765 ZNF778 ZNF808 ZNF83 ZNF862 ZNG1B ZSWIM8 ZUP1 ZWILCH ZZZ3
Column: pnas.2220272120.sd04.xlsx-Sheet1-Unnamed_10
Caption: Dataset S04 (XLSX)  Click here for additional data file

Genes (1510): AAMDC AARS2 ABCB8 ABCC1 ABCC10 ABHD6 ABI2 ABI3 ABL1 ABL2 ABR ACACB ACAD10 ACAP1 ACAP2 ACBD3 ACP2 ACSF3 ACSL3 ACSL4 ACSL5 ACTG1 ADAM10 ADAM19 ADAM9 ADAMTSL4 ADAR ADAT1 ADCY7 ADGRE2 ADM ADPRHL1 AGAP3 AGO2 AGO3 AGO4 AHCYL2 AK2 AKAP12 AKAP13 AKAP8L AKT2 ALCAM ALDH1B1 ALG9 ALOX5AP ANAPC15 ANGPTL4 ANKFY1 ANKHD1 ANKHD1-EIF4EBP3 ANKRD10 ANKRD11 ANKRD13D ANKRD22 ANKS1A ANKS3 ANPEP AP1G1 AP3D1 APC APEH APOBEC3C APOBEC3G APOL2 APOL6 APTX AQP9 AREG ARFGAP3 ARFRP1 ARHGAP1 ARHGAP10 ARHGAP17 ARHGAP18 ARHGAP21 ARHGAP27 ARHGAP31 ARHGAP45 ARHGEF10L ARHGEF3 ARHGEF7 ARID1B ARID2 ARID3B ARID4A ARID5A ARL17B ARL5A ARL6IP4 ARL6IP5 ARMC10 ARRB1 ASCC3 ASH2L ASPH ASXL1 ATG2B ATG3 ATG9A ATP10D ATP13A1 ATP13A3 ATP1B3 ATP2A3 ATP2B1 ATP5IF1 ATP6V1F ATP8B4 ATXN7L1 AVPI1 B4GALT1 BAIAP2 BASP1 BAZ1A BBX BCAR3 BCAT1 BCL11A BHLHE40 BID BIRC2 BLMH BLOC1S5 BLVRA BMP2K BORCS5 BRPF1 BRPF3 BRWD1 BTF3 BTG1 BTG2 BTG3 BTK BTN3A1 BTN3A3 BTRC BUD23 BZW1 C11orf98 C19orf25 C1GALT1 C1orf162 C1orf52 C2 C6orf62 C6orf89 CA5B CACYBP CALCOCO1 CALHM6 CAMKK1 CAMSAP1 CAMTA2 CAPN15 CARS1 CASP1 CASP10 CBFB CBLB CBR1 CCAR2 CCDC124 CCDC86 CCDC88C CCL20 CCL3 CCL3L3 CCL4 CCL4L2 CCL7 CCND3 CCNH CCNT2 CCRL2 CD109 CD163 CD180 CD226 CD300A CD300E CD300LB CD44 CD58 CD82 CD83 CD84 CD86 CD9 CD93 CDC37 CDC42 CDCP1 CDH7 CDK14 CDK16 CDKL5 CEBPB CHCHD3 CHCHD7 CHD2 CHD7 CHMP1B CHMP3 CHMP5 CHP1 CHRNB1 CHST11 CHST15 CHST2 CITED2 CLCC1 CLCN5 CLDND1 CLEC12A CLEC5A CLEC7A CLIP4 CLK1 CLN8 CMBL CMPK2 CMTM6 CMTR1 CNIH1 CNOT10 CNP CNTRL COA3 COG1 COMMD4 COPG1 COQ9 CORO2A COXFA4L3 CPEB3 CPEB4 CPT1B CPT2 CREB5 CREM CRIP1 CRISPLD2 CRLF2 CRTC3 CRY1 CSDE1 CSF1 CSF1R CSF2RA CSK CSNK1A1 CTCF CTNNB1 CTRL CUL1 CWC22 CWC27 CX3CR1 CXCL1 CXCL10 CXCL16 CXCL2 CXCL3 CXCL8 CXCR2 CXCR4 CXXC5 CYB5D1 CYB5R1 CYBB CYSLTR1 CYTIP DAG1 DAGLA DAXX DCAF7 DCPS DCUN1D5 DDB2 DDIT4 DDX19B DDX3X DDX60 DECR1 DEF8 DELE1 DENND3 DENND5A DEPDC5 DGKH DHRS1 DHRS9 DHRSX DHX40 DHX58 DIAPH2 DIP2B DKC1 DNAI4 DNAJB5 DNAJC10 DNAJC13 DNAJC16 DNASE1 DNMBP DNMT3A DNTTIP1 DOCK10 DOCK4 DOCK8 DOT1L DPH1 DPP7 DPP9 DSE DUSP2 DUSP4 DUSP7 DYNC1H1 DYNC1LI2 DYNLL1 DZIP1 EAF2 ECE1 ECH1 EDC4 EEF1A1 EEF1B2 EEF1G EEF2 EEIG2 EEPD1 EHD1 EHD4 EIF1 EIF1B EIF2AK2 EIF2AK3 EIF2S3 EIF3E EIF3F EIF3H EIF3L EIF4A1 EIF4B EIF4E EIF4G1 EIF4G2 EIF5 ELAC2 ELK3 ELK4 ELL2 ELMO2 EMD ENC1 ENG ENOX2 ENTPD4 EPB41L3 EPC1 EPG5 EPHB2 EPSTI1 EREG ERGIC3 ERMAP ERVK3-1 ESYT1 ETFB ETS2 ETV3 ETV6 EVL EXOC2 EXOC5 EXOG EXOSC9 EXT1 F11R FABP5 FAF2 FAHD1 FAM107B FAM117B FAM13A FAM168A FAM168B FAM217B FAM53B FARP1 FBP1 FBXO6 FBXW11 FCER1A FCF1 FCGR1A FFAR2 FGD2 FGD3 FGFR1 FGFRL1 FGL2 FHL2 FHOD1 FIP1L1 FKBP3 FKBP5 FLI1 FLNA FLNB FLT3 FMC1 FMNL3 FN1 FNDC3A FOSL2 FOXK2 FOXO1 FTH1 FURIN FYB1 G0S2 G3BP2 GAB3 GABARAPL1 GALNT11 GAPT GASK1B GBF1 GBP1 GBP4 GBP5 GDI1 GDPGP1 GEM GEMIN4 GEN1 GFOD1 GGT1 GIMAP2 GIMAP4 GIMAP6 GIMAP7 GK GK5 GLMP GLRX GM2A GMFB GMPR GNA12 GNA13 GNA15 GNAQ GNL1 GNL3 GNPDA1 GORASP1 GPAT3 GPATCH3 GPBAR1 GPBP1 GPKOW GPR132 GPR161 GPR183 GPR65 GPR84 GPRC5A GPRIN3 GPS2 GRK3 GRK6 GSDMA GSDMD GSTO1 GTF2H1 GTF2H2C GTF2H5 GTF3C3 GTPBP4 GUK1 GYPC GYS1 H1-0 H2AJ H2BC21 HADHA HAPSTR1 HAVCR2 HAX1 HBEGF HBP1 HBS1L HCAR3 HDAC4 HDAC5 HDAC8 HECW1 HEG1 HELZ2 HERC5 HIF1A HIVEP3 HK1 HLA-DMA HLA-DOA HLA-DPB1 HLA-DQA1 HLA-DQB1 HLA-DQB2 HLA-DRA HLA-DRB1 HMGA1 HMGB2 HMGN4 HMGXB3 HMOX1 HNRNPA1 HNRNPA2B1 HNRNPH1 HOMER2 HPCAL1 HPSE HRH2 HSDL2 HSH2D HSP90AB1 HSPA13 HSPA1A HSPA5 HVCN1 HYCC1 HYCC2 ICAM1 ICAM2 IDH1 IER3 IER3IP1 IFI16 IFI27 IFI35 IFI44 IFI44L IFI6 IFIH1 IFIT1 IFIT2 IFIT3 IFITM1 IFITM2 IFITM3 IGF2BP2 IGF2R IK IL15 IL17RA IL1B IL1R1 IL1R2 IL1RN IL27RA IL36R IL6R IMPDH2 INAFM2 INHBA INPP5F INSIG1 INTS10 IP6K1 IPCEF1 IPO7 IQSEC2 IRAK2 IRF3 IRF7 ISG15 ISG20 ITGA5 ITGAE ITGAL ITGAV ITGAX ITGB1 ITGB7 ITGB8 ITPK1 ITPRID2 ITPRIP IVNS1ABP JAG1 JAK1 JAK3 JARID2 JDP2 JOSD1 JUP KANK1 KANSL2 KANSL3 KAT6A KATNB1 KCMF1 KCNAB3 KCNJ15 KCTD10 KCTD12 KCTD2 KCTD20 KCTD7 KDM1B KDM2B KDM4A KDM6A KDM6B KIAA0319L KIAA1958 KIF13B KIF6 KIFBP KLF11 KLF7 KLHDC3 KLHDC4 KLHDC7B KLHL21 KLHL28 KLHL8 KMT2E KRI1 KYNU L3MBTL2 LAMB3 LAP3 LAPTM5 LARP1 LARP4B LBR LDLR LENG8 LEPROT LEPROTL1 LETM1 LGALS3BP LGALS9 LIF LILRA5 LILRB1 LIMK2 LIMS1 LIPN LLGL1 LMBR1 LMNA LMO2 LONRF1 LONRF3 LPCAT1 LRPPRC LRRC8C LRRC8D LRRFIP2 LRRK2 LSG1 LSM2 LUC7L3 LY6E LYAR MADD MAEA MAML3 MAMLD1 MAP2K3 MAP3K1 MAP3K3 MAP3K8 MAP4K4 MAPK10 MAPK13 MAPKBP1 MARCHF1 MARCHF6 MARCKSL1 MARF1 MARK3 MAT2A MAT2B MCEMP1 MCL1 MCM7 MCTS1 MDH1 MED1 MED17 MEF2C MEFV MEGF9 MEI1 MET METAP1 METAP2 METTL1 METTL5 MFSD2A MGA MGAM MGAT4A MGRN1 MICB MICU1 MIIP MIMS1 MIOS MITF MKKS MKLN1 MKRN1 MLX MMP19 MN1 MNDA MOAP1 MOB3B MORC2 MOV10 MPP1 MPV17L MRAS MRPL16 MRPS23 MRPS34 MS4A4A MSRB1 MT-ATP8 MT-CO1 MT-CO2 MT-CO3 MT-CYB MT-ND1 MT-ND3 MT-ND4L MT-ND5 MT2A MTARC1 MTCH1 MTDH MTFP1 MTHFD1L MTHFR MTMR1 MTOR MVB12B MX1 MX2 MXD4 MYADM MYCBP MYCBP2 MYH10 MYO10 MYO18A MYO1C MYO1E MYO6 MYO7A MYO9A MYO9B N4BP2L1 NAA25 NADK NAGK NAIP NAP1L1 NAPRT NCBP2 NCEH1 NCOA2 NCR3LG1 NDFIP1 NDUFA12 NDUFA9 NDUFC1 NDUFS2 NECAP2 NEDD9 NEK6 NFATC3 NFE2 NFE2L1 NFIA NFKB1 NFKBIA NFKBID NFS1 NHSL1 NHSL2 NIBAN2 NINJ1 NIPAL1 NIPBL NLN NLRC4 NLRC5 NLRP3 NMI NMRAL1 NOMO2 NOP16 NPM1 NPRL3 NR2C2 NR4A2 NR4A3 NRDE2 NRIP3 NSD1 NSMAF NSUN6 NT5C3A NUB1 NUDCD2 NUDT16 NUMB NUP188 NUP58 NUP62 NUP93 NUP98 OAS1 OAS2 OAS3 OASL OCIAD1 OFD1 OLR1 OPTN OR51M1 ORC2 OSBPL5 OSM OTOF OXA1L P2RX1 P2RY13 P2RY8 PABPC1 PABPC4 PAG1 PAICS PAK1 PALM2AKAP2 PAPSS2 PARP12 PARP14 PARP15 PARP9 PC PCBP2 PCDHA10 PCK2 PCM1 PCMT1 PCNT PCNX1 PCNX2 PCYOX1 PCYT1A PDCD6IP PDE4A PDE4B PDE4DIP PDHA1 PDK1 PDK4 PDLIM7 PDP1 PDPK1 PEBP1 PET100 PEX16 PFDN1 PFDN5 PFKFB4 PGAP2 PGAP6 PHACTR1 PHACTR2 PHF10 PHF11 PHF20 PHLDA1 PHLDB1 PI4K2A PID1 PIEZO1 PIGG PIK3C2A PIK3CD PIK3IP1 PIK3R4 PIK3R5 PITPNA PITPNC1 PLAAT4 PLAC8 PLAU PLAUR PLB1 PLD1 PLD2 PLEKHG2 PLEKHG3 PLK2 PLK3 PLPBP PLPP3 PLSCR3 PLXND1 PML PMM2 PMP22 PMPCA PNP PNPLA1 PNPLA8 PNPT1 PNRC2 POFUT1 POLG POLR2B POLR3H POM121C POP5 POR POU2F2 POU5F1 PPHLN1 PPIF PPIL2 PPM1F PPM1L PPP1R15A PPP1R15B PPP2R2D PPP2R5A PRDM2 PRF1 PRG2 PRKAG2 PRKCB PRKCE PRKCSH PRKD2 PRLR PRMT2IP PRNP PRP4K PRR14 PRXL2C PSMA4 PSMB10 PSMB8 PSMB9 PSMD14 PSME2 PSMG3 PSMG4 PSTPIP2 PTCD2 PTCH1 PTDSS1 PTGES PTGR1 PTMA PTPN1 PTPN7 PTPRC PUF60 PUM2 PUM3 PURB PYCARD QARS1 QSOX1 QTRT2 R3HDM2 RAB10 RAB11FIP1 RAB37 RAB3GAP2 RAB40C RAB5A RAB5IF RAB7B RAB8B RAB9A RABGAP1L RABGGTB RACK1 RALA RALBP1 RAMAC RAP1A RAP1GAP2 RAP2C RAPGEF1 RAPGEF2 RAPH1 RARA RASA3 RASGRP2 RASGRP4 RB1CC1 RBBP7 RBBP8 RBCK1 RBM3 RBM8A RBX1 RCE1 RCOR1 RCSD1 RDH13 REC8 REEP5 REPS1 REST RETREG2 REXO1 RFLNB RFX2 RFX7 RFXANK RGCC RGL1 RGPD6 RGS1 RGS10 RGS14 RGS16 RHBDD2 RHBDF2 RHBDL3 RICTOR RIGI RIN1 RIN2 RINL RIPOR2 RMDN1 RNASE2 RNASEL RNF135 RNF138 RNF145 RNF152 RNF167 RNF168 RNF213 RNF31 RNF5 RPAIN RPH3A RPL10 RPL10A RPL13 RPL13A RPL15 RPL21 RPL22 RPL23 RPL24 RPL26 RPL26L1 RPL27 RPL27A RPL3 RPL34 RPL35A RPL36A RPL39 RPL4 RPL5 RPL6 RPL7 RPL7A RPL8 RPL9 RPLP0 RPLP1 RPLP2 RPP14 RPRD1A RPS10 RPS12 RPS13 RPS14 RPS15A RPS16 RPS17 RPS18 RPS2 RPS20 RPS23 RPS24 RPS27A RPS27L RPS28 RPS3 RPS3A RPS4X RPS5 RPS6 RPS6KA1 RPS7 RPS8 RPSA RRAS RRBP1 RSAD2 RTCB RUBCN RUBCNL RUFY4 RYBP S100A10 SAFB SAMD9 SAMD9L SAR1A SATB1 SCAMP3 SCO2 SDC2 SDC4 SEC23IP SEC61B SEC61G SEC62 SEH1L SEL1L3 SELPLG SEMA4B SERGEF SERPINB2 SERPINB9 SERPINE1 SERPINF1 SERPING1 SESN2 SGPL1 SGTA SH3BP5 SHCBP1 SHFL SHISA5 SHQ1 SIDT2 SIGLEC1 SIPA1L1 SIRT3 SIRT5 SIRT7 SKI SKIC2 SKIC8 SKIL SKP2 SLA SLC11A1 SLC12A9 SLC16A7 SLC1A2 SLC1A3 SLC1A5 SLC25A19 SLC25A20 SLC25A3 SLC25A5 SLC25A6 SLC26A2 SLC27A3 SLC2A3 SLC35A1 SLC35F6 SLC36A1 SLC37A3 SLC38A10 SLC38A12 SLC38A6 SLC39A8 SLC43A2 SLC44A2 SLC46A2 SLC4A7 SLC7A1 SLC7A11 SLC7A5 SLC9D1 SLFN11 SLFN5 SLMAP SLX4IP SMAD2 SMAD4 SMAP2 SMC1A SMG7 SMG9 SMIM15 SMIM3 SMOX SMPDL3A SMS SNAI1 SNAI3 SNAPC3 SNAPIN SNRPB SNTB1 SNX1 SNX30 SNX4 SNX8 SNX9 SOCS3 SOCS6 SOD2 SORL1 SORT1 SOX4 SP1 SP110 SP140 SPART SPECC1 SPHK1 SPIN1 SPIRE1 SPPL3 SPRY2 SPRYD3 SPSB1 SPTAN1 SPTLC2 SQLE SQSTM1 SRA1 SREK1 SRGAP2 SRGAP2B SRGN SRPK2 SRSF6 SSB SSBP1 SSBP3 SSH1 ST3GAL1 ST3GAL6 STAMBPL1 STARD4 STARD5 STAT1 STAT2 STAT4 STIM1 STIM2 STING1 STK17B STK24 STK36 STK38L STOM STRAP STX17 STX1A STX4 SUB1 SUN1 SUPT6H SURF4 SUSD6 SWSAP1 SYNE3 TAGLN2 TAP1 TBC1D20 TBC1D32 TBC1D7 TBCC TBCE TBCK TCEA1 TCIRG1 TECPR1 TEN1 TENT5A TFAM TFRC TGFB1 TGFBI TGIF1 TGM2 THAP2 TIMCC TIMM22 TIMP1 TIPE2 TJP2 TKTL1 TLCD5 TLNRD1 TLR2 TLR5 TLR7 TM9SF3 TMA7 TMCC3 TMED3 TMED5 TMEM123 TMEM131L TMEM154 TMEM18 TMEM209 TMEM234 TMEM248 TMEM273 TMEM35B TMEM38B TMEM50B TMEM52B TMEM63A TMEM68 TMEM70 TMEM71 TMEM98 TMPO TMT1A TNF TNFAIP3 TNFRSF10D TNFRSF1B TNFSF10 TNFSF13B TNFSF14 TNFSF15 TNFSF8 TNIP1 TNRC6A TNS3 TOMM34 TOMM7 TP53INP2 TPD52L2 TPM4 TPPP3 TPR TPST2 TPT1 TRAF1 TRAF3 TRAF3IP3 TRAF5 TRAPPC12 TRAPPC4 TRAPPC6A TREM1 TRIM22 TRIM24 TRIM34 TRIM44 TRIM8 TRIOBP TRIP11 TRIT1 TRMT6 TRPM2 TRPS1 TSC2 TSC22D1 TSC22D2 TSG101 TSHZ3 TSPAN3 TSPYL1 TSR1 TTC1 TTC17 TTC22 TTC4 TTC7A TTLL4 TUBA1A TUBB6 TUT4 TXNIP TXNL4B TXNRD1 TYMP UAP1 UAP1L1 UBA3 UBALD2 UBE2F UBE2H UBE2L6 UBE4B UBL4A UBOX5 UBXN7 UCHL3 UFM1 UGT8 UNC13D UNC45A UPB1 UPP1 UQCC1 USP10 USP12 USP18 USP24 USP3 USP30 USP32 USP38 USPL1 UTP11 UTY UXT VAMP1 VAMP2 VAMP5 VARS1 VASH1 VCL VCP VDR VEGFA VENTX VEZT VIM VIRMA VPS29 VRK3 VSIG4 VSIR VTA1 WAS WASHC3 WASHC4 WBP11 WDR1 WDR17 WDR45B WDR6 WDR7 WDR73 WDR81 WTAP XAF1 XPNPEP3 XRCC1 YAF2 ZBP1 ZBTB1 ZBTB17 ZBTB49 ZBTB7B ZC3HAV1 ZCCHC24 ZDHHC12 ZDHHC3 ZEB2 ZFC3H1 ZFP36L2 ZFYVE16 ZFYVE27 ZMIZ1 ZMYM2 ZMYM4 ZMYND8 ZNF136 ZNF143 ZNF207 ZNF267 ZNF280D ZNF292 ZNF331 ZNF347 ZNF395 ZNF500 ZNF514 ZNF577 ZNF646 ZNF655 ZNF697 ZNF700 ZNF721 ZNF740 ZNF766 ZNF800 ZSWIM6 ZSWIM8
Column: pnas.2220272120.sd04.xlsx-Sheet1-Unnamed_20
Caption: Dataset S04 (XLSX)  Click here for additional data file

Genes (901): ABHD17A ABLIM1 ABRACL ACADVL ACAP1 ACAP2 ACTN4 ACTR2 ACTR3 ADAM10 ADAM8 ADAR ADD1 ADD3 ADGRE5 ADGRG1 AHNAK AKAP13 AKIRIN2 AKNA AKT1 ALOX5AP ANAPC11 ANAPC16 ANAPC5 ANXA1 ANXA11 ANXA2 ANXA5 ANXA6 AOAH AP2M1 AP2S1 APBB1IP APMAP APOBEC3G AQP3 ARAP2 ARF5 ARF6 ARGLU1 ARHGAP30 ARHGDIA ARID5A ARID5B ARL4C ARL5A ARL6IP5 ARLN ARPC1B ARPC2 ARPC3 ARPC4 ARPC5 ARPC5L ARRDC2 ATF6B ATF7IP ATM ATP1A1 ATP2B4 ATP5F1D ATP5IF1 ATP5MC1 ATP5MF ATP5MK ATP6AP1 ATP6AP2 ATP6V0B ATP6V0E1 ATP6V1F ATRX ATXN2L AUP1 AURKAIP1 BACH2 BAG1 BANF1 BAX BAZ1A BBX BCAP31 BCL11B BCL2 BCL3 BCL9L BDP1 BHLHE40 BIN1 BIN2 BIRC2 BIRC3 BIRC6 BLOC1S1 BPTF BRD7 BRK1 BSG BST2 BTG2 BTN3A2 BUB3 BZW1 C12orf57 C12orf75 CA5B CALM3 CALR CAMK4 CANX CAP1 CAPN1 CAPN2 CAPNS1 CAPZB CARD16 CASP1 CAST CBLB CCDC107 CCDC57 CCDC85B CCDC88C CCL4 CCL5 CCND3 CCR7 CCSER2 CCT3 CCT5 CCT7 CD164 CD2 CD3G CD44 CD47 CD5 CD53 CD55 CD6 CD63 CD74 CD81 CD8A CD8B CD99 CDC25B CDC37 CDC42 CDK2AP2 CDKN2D CEBPB CELF2 CEP350 CERK CFLAR CHD1 CHMP2A CHMP4A CHST11 CHST12 CIB1 CKLF CLEC2B CLEC2D CLIC1 CMC1 CMTM3 CMTM6 CNPY2 CNPY3 COMMD6 COMMD7 COPE COPS6 COTL1 COX5A COX5B COX6A1 COX6B1 COX7B CPNE1 CREM CRIP1 CSK CSNK2B CST7 CSTB CTDNEP1 CTSC CTSD CTSS CTSW CUTA CYBA CYBC1 CYCS CYFIP2 CYRIB CYTH1 DAD1 DBI DBNL DDB1 DDOST DDX17 DECR1 DEK DENND1C DENND2D DGKZ DHRS7 DIAPH1 DNAJA1 DNAJC1 DNAJC8 DNMT1 DOCK8 DOK2 DRAP1 DSTN DUSP1 DUSP2 DUSP5 DUT DYNLL1 DYNLT1 ECH1 EEIG1 EFCAB14 EFHD2 EIF2AK2 EIF2S3 EIF3E EIF3F EIF3H EIF3L EIF4A1 EIF4A2 EIF4B EIF4E3 EIF5 ELF1 ELOB EML4 EMP3 ENO1 ENSA EPC1 EPRS1 EPS15 EPSTI1 ERAP2 ERN1 ERP44 ESYT1 ETFB ETS1 EVL EWSR1 FAM117A FAM174C FAM177A1 FAM50A FBL FBXW5 FCRL6 FERMT3 FGFBP2 FGFR1OP2 FKBP11 FLI1 FLNA FLOT1 FLOT2 FLT3LG FOS FOSL2 FOXO1 FUNDC2 GABARAP GABARAPL1 GABARAPL2 GADD45A GADD45GIP1 GBP5 GCC2 GET3 GIMAP4 GIMAP5 GLG1 GLIPR1 GLRX5 GLS GNAI2 GNB2 GNG2 GNG5 GNLY GOLGA7 GPR132 GPR65 GPRIN3 GPS2 GPSM3 GRAMD1A GRK6 GSDMD GSPT1 GSTP1 GTF3A GTF3C6 GUK1 GYPC GZMA GZMB GZMH GZMM H1-4 H2AZ1 H2AZ2 HABP4 HACD4 HCLS1 HCST HDAC1 HERPUD1 HLA-DPA1 HLA-DPB1 HLA-DRB1 HLA-F HM13 HMGN1 HMGN3 HMGN4 HMOX2 HNRNPA2B1 HNRNPA3 HNRNPDL HNRNPR HNRNPU HNRNPUL1 HNRNPUL2 HOPX HP1BP3 HPS1 HSP90AA1 HSP90B1 HSPA5 HSPE1 HSPH1 ICAM2 ID2 IDH2 IFI16 IFI27L2 IFI44L IFI6 IFITM2 IFITM3 IFNGR1 IGF2R IKZF3 IL10RA IL16 IL21R IL2RB IL2RG IL32 IMP3 INO80E INPP4B IQGAP1 IQGAP2 IRF1 IRF7 IRF9 ISG20 ITGA4 ITGAL ITGB1 ITGB1BP1 ITGB2 ITGB7 ITPKB JPT1 JTB JUN KCNAB2 KDELR1 KDM6B KDM7A KHDRBS1 KLF10 KLF6 KLHL24 KLRB1 KLRD1 KLRG1 KLRK1 KRAS KRTCAP2 LAMTOR1 LAMTOR4 LAT LCK LCP1 LCP2 LDHA LDHB LEPROTL1 LGALS1 LIMD2 LMAN1 LMAN2 LNPEP LRP10 LRPAP1 LRRFIP1 LSM3 LSM7 LSP1 LSR LY6E LY9 LYAR LYST M6PR MACF1 MAD1L1 MAL MALT1 MAP2K2 MAP3K8 MAP4 MAP4K1 MAPK1 MATK MBNL1 MCRIP1 MDFIC MEA1 MEAF6 METTL26 MGST3 MIEN1 MKNK2 MLLT6 MOB1A MRPL10 MRPL20 MRPL41 MSN MT2A MTDH MTPN MVP MX1 MYBL1 MYCBP2 MYDGF MYH9 MYL12A MYL6 MYO1F MYO1G MZT2A MZT2B NAA38 NAP1L1 NAPA NAXE NCBP2AS2 NCF1 NCKAP1L NCOR1 NCOR2 NDUFA1 NDUFA11 NDUFA12 NDUFA13 NDUFA2 NDUFA3 NDUFA6 NDUFAF3 NDUFB10 NDUFB11 NDUFB2 NDUFB7 NDUFS5 NDUFS6 NDUFS7 NDUFS8 NEDD8 NELL2 NFATC3 NFE2L2 NFKB1 NFKB2 NFKBIZ NHERF1 NICOL1 NIN NINJ1 NKG7 NOP10 NOP53 NR3C1 NR4A2 NRDC NSA2 NSD1 NUB1 NUCB2 NUTF2 OAZ1 OCIAD2 ODF2L OPTN ORAI1 OS9 OSTF1 OTUB1 OXNAD1 P4HB PA2G4 PABPN1 PAPOLA PARK7 PARP1 PARP8 PAXX PCBP1 PDAP1 PDCD4 PDCD5 PDE3B PDE4B PDIA3 PDIA4 PDIA6 PDLIM2 PER1 PFKFB3 PGAM1 PHB1 PHF11 PHYKPL PIK3IP1 PIK3R1 PIM1 PIM3 PIN1 PIP4K2A PKM PKN1 PLAAT4 PLAC8 PLCL2 PLD3 PLEK PLEKHJ1 PLEKHO1 PLK3 PLSCR3 PMEPA1 POLD4 POLR2E POLR2F POLR2L POLR3GL PPIB PPM1K PPP1CA PPP1R12A PPP1R15A PPP1R18 PPP2R5A PPP2R5C PPP3CC PPP6R1 PRDM1 PRDX1 PRDX5 PRELID1 PREX1 PRF1 PRKACB PRKCB PRKCH PRKDC PRMT1 PRMT2 PRR13 PRRC2A PSMA5 PSMA6 PSMA7 PSMB10 PSMB2 PSMB3 PSMB6 PSMB8 PSMB9 PSMC5 PSMD13 PSMD4 PSMD8 PSMD9 PSME1 PSME2 PSTPIP1 PTGER2 PTGES3 PTOV1 PTP4A2 PTPN18 PTPN22 PTPN4 PTPN6 PTPRA PTPRCAP PYHIN1 R3HDM4 RAB1B RAB29 RAB5IF RAB7A RAB8A RAB8B RABL6 RAC1 RAC2 RAD23A RALBP1 RALY RAP1A RAP1B RAP2B RAPGEF1 RARA RASA3 RASAL3 RASGRP1 RASSF1 RBBP4 RBCK1 RBL2 RBM3 RBM38 RBMS1 RBX1 RCAN3 RCSD1 REEP5 REL RELB RER1 RESF1 RETREG1 RGCC RGS1 RGS10 RGS19 RHBDD2 RHOA RHOH RILPL2 RIPOR2 RNF125 RNF149 RNF167 RNF181 RNF187 RNF213 ROCK1 ROMO1 RSL1D1 RSRP1 RTF2 RTN4 RUNX3 S100A10 S100A11 S100A4 S100A6 S1PR1 S1PR5 SAMD3 SAMD9 SAMHD1 SC5D SCAMP2 SCAND1 SCP2 SDF2L1 SDF4 SEC11C SEC31A SEC61B SELENOH SELENOW SELPLG SEPTIN7 SESN3 SETD1B SETX SF3B2 SH2D2A SH3BGRL SH3BP1 SH3BP5 SH3KBP1 SH3YL1 SHFL SHISA5 SHKBP1 SIGIRR SKAP1 SKIL SKP1 SLBP SLC2A3 SLC44A2 SLC75A1 SLC7A5 SLFN5 SLTM SMAD7 SMAP2 SMARCA2 SMARCA5 SMARCC2 SMDT1 SNX17 SNX3 SNX6 SNX9 SOCS3 SP100 SP110 SPCS1 SPCS2 SPCS3 SPN SPOCK2 SPON2 SPTAN1 SRGN SRI SRPK2 SRRM2 SRSF5 SRSF9 SSBP1 SSBP3 SSBP4 SSNA1 SSR1 SSU72 STAT1 STING1 STK10 STK17A STOM STUB1 STXBP2 SYAP1 SYNE1 SYNE2 SYNRG SYTL1 SZRD1 TACC1 TADA3 TAGAP TAGLN2 TALDO1 TAMALIN TAOK3 TAP1 TAP2 TAPBP TASOR TBC1D10C TBCA TBCB TBCC TBX21 TCEA1 TCF25 TCF7 TCP11L2 TECR TENT5C TEX264 TGFBR2 TGFBR3 THEMIS TLN1 TMBIM1 TMBIM4 TMBIM6 TMC6 TMED9 TMEM109 TMEM147 TMEM160 TMEM230 TMEM258 TMEM59 TMEM9B TMOD3 TMUB1 TMX4 TNFAIP3 TNFRSF1B TNFRSF25 TNFSF12 TOB1 TOM1 TPI1 TPM3 TPST2 TRABD TRADD TRAF3IP3 TRAM1 TRAPPC1 TRAPPC5 TRAT1 TRIM22 TRIM8 TRMT112 TSC22D4 TSPO TSR3 TSTD1 TUBA1B TUBB4B TWF2 TXN TXNL4A UBALD2 UBB UBE2E3 UBE2F UBE2L3 UBE2L6 UBE2M UBE2S UBE2V1 UBL5 UCP2 UFC1 UHMK1 UPF3A UPP1 UQCR10 UQCRC1 UQCRFS1 UQCRQ USP3 USP36 UTRN UXT VAMP5 VAMP8 VASP VPS13C VPS26B VPS28 VPS37B VSIR VTI1B WAS WASF2 WDR1 WDR74 WDR83OS WIPF1 WNK1 XAF1 XBP1 XRCC5 YIPF5 YPEL5 YWHAB YWHAH YWHAQ ZAP70 ZBTB38 ZBTB7A ZC3HAV1 ZEB1 ZEB2 ZFP36L1 ZNF331 ZNF428 ZNHIT1 ZYX
Column: pnas.2220272120.sd06.xlsx-Sheet1-Unnamed_7
Caption: Dataset S06 (XLSX)  Click here for additional data file

Paper: PMC10243127 (part 2 of 2)
